Paper: PMC11391026
Gene lists read by software from the paper's tables and supplementary files (Rummagene). Names were converted to human gene symbols, whatever the organism studied; row order is not kept.

Column: BRB3-14-e70029.nxml-TABLE_2-Closest_gene
Genes (6): CUL3, HM13, LPAR3, MRTFB, NCK2, NKIRAS1

Column: BRB3-14-e70029.nxml-TABLE_3-Overlapping_promoters
Genes (6): DPPA4, GCC2, IZUMO2, LRRC27, NHSL1, PKD1L2

Column: BRB3-14-e70029-s003.xlsx-Supplementary_Table_3_DMRs-overlapping_genes
Genes (59): ABAT, AIRE, B3GALT4, C8orf33, CACNA1S, CBFA2T3, CERS1, COL11A2, DLC1, DOCK4, DPPA4, EXO1, FBLN5, FGFR2, GALR1, GARIN1B, GCC2, GSDME, H1-1, HELZ2, HSPA12B, IZUMO2, KALRN, KCNA7, KLHDC1, KRT8, LAMB1, LMNB2, LRRC27, LRRN4, NCOA2, NECTIN1, NHSL1, NSD1, OXT, PKD1L2, PLAT, PLEKHM3, PM20D1, PRDM9, PSMD14, PWWP2B, RNF39, SACK1A, SAMSN1, SERTM1, SH2D4B, SHISA4, SLC43A2, SORCS2, SPATC1L, TACSTD2, TBC1D22A, TGFBI, TRIM14, TRIM15, TRIM40, ZSCAN10, ZSWIM8
